Paper: PMC13668694
Gene lists read by software from the paper's tables and supplementary files (Rummagene). Names were converted to human gene symbols, whatever the organism studied; row order is not kept.

Column: 41380_2026_3708_MOESM1_ESM.docx-0-Gene
Genes (115): IL2, CCL26, PGF, S100A12, SFTPD, ENO2, GOT1, TIMP3, TARDBP, IL10, TAFA5, PARK7, IL17A, PRDX6, NGF, IL15, IL6R, VGF, GDF15, TEK, NEFH, POSTN, CHIT1, KDR, CCL4, RUVBL2, IL9, CXCL10, GFAP, CRH, NPTXR, PDLIM5, ACHE, IL18, NRGN, IFNG, CST3, REST, MDH1, CXCL1, FLT1, VEGFA, PSEN1, PTN, TREM2, NPY, CSF2, SFRP1, CCL3, IL6, NPTX1, CALB2, NEFL, CCL22, FCN2, IL13, SLIT2, ARSA, AGRN, BDNF, FGF2, NPTX2, IL16, IL1B, VSNL1, TREM1, CD63, SNCA, IL4, IGFBP7, CCL17, ICAM1, DDC, IL33, YWHAG, MME, SMOC1, CCL2, FABP3, SAA1, CRP, PDGFRB, MAPT, SQSTM1, PGK1, IL7, BACE1, CCL11, CNTN2, ANXA5, VEGFD, GDNF, HTT, CCL13, FOLR1, UCHL1, CXCL8, GDI1, KLK6, S100B, BASP1, IGF1R, TNF, SNCB, CD40LG, SNAP25, UBB, CX3CL1, CHI3L1, YWHAZ, VCAM1, MSLN, IL5, APOE, SOD1

Column: 41380_2026_3708_MOESM1_ESM.docx-0-Common_Name
Genes (88): S100B, PDGFRB, NGF, IFNG, POSTN, TNF, BACE1, PTN, IL15, CRP, TAFA5, MDH1, GDF15, IL13, CHIT1, CRH, ARSA, NPTXR, NRGN, IL17A, CHI3L1, CXCL10, MSLN, SQSTM1, NPTX2, ACHE, S100A12, UCHL1, APOE, TIMP3, NPY, FOLR1, SFRP1, IGF1R, TREM2, PDLIM5, HTT, UBB, PGK1, RUVBL2, YWHAG, ENO2, IL5, PSEN1, NEFH, GFAP, VSNL1, IL7, AGRN, IL4, FCN2, IL10, IL2, REST, GOT1, CST3, ANXA5, KLK6, SOD1, CALB2, ICAM1, BDNF, IL6, BASP1, SMOC1, SNAP25, DDC, CD63, SLIT2, CNTN2, IL18, CCL2, VEGFD, CXCL8, SFTPD, IGFBP7, PRDX6, PGF, IL9, SAA1, FABP3, GDNF, YWHAZ, GDI1, MME, PARK7, NPTX1, VGF

Column: 41380_2026_3708_MOESM1_ESM.docx-0-NULISA
Genes (116): IL1B, IL4, DDC, CD40LG, TREM2, RUVBL2, MDH1, SQSTM1, IL7, GDI1, GFAP, BASP1, SNAP25, VCAM1, YWHAG, IL13, CST3, ICAM1, CCL3, YWHAZ, TIMP3, TEK, GOT1, PARK7, NPTXR, IFNG, PTN, CCL11, TNF, BDNF, IL6, KLK6, SMOC1, IL10, IL33, CSF2, SNCB, SFTPD, POSTN, S100B, CNTN2, ANXA5, MAPT, PRDX6, VEGFA, IL5, NPY, PGK1, IGF1R, CX3CL1, IL18, NPTX1, GDF15, TAFA5, FCN2, CCL26, IL17A, CXCL8, IL9, CRP, VSNL1, PDLIM5, FGF2, IGFBP7, NEFL, IL15, REST, CXCL10, VEGFD, SAA1, HBA1, SOD1, NRGN, ARSA, CRH, CCL17, CALB2, CHI3L1, UBB, TARDBP, NPTX2, KDR, AGRN, CCL4, SNCA, CCL13, IL6R, APOE, UCHL1, CCL2, BACE1, SLIT2, PGF, FABP3, FLT1, GDNF, IL16, CD63, MME, ENO2, PDGFRB, NGF, TREM1, CXCL1, PSEN1, FOLR1, SFRP1, CHIT1, VGF, S100A12, NEFH, HTT, ACHE, MSLN, IL2, CCL22

Column: 41380_2026_3708_MOESM1_ESM.docx-1-Biomarker
Genes (105): TEK, UBB, FABP3, SQSTM1, IFNG, NRGN, VGF, NPY, IL5, IL13, CCL3, GOT1, GFAP, AGRN, ACHE, TREM2, VEGFA, TIMP3, NGF, CNTN2, TNF, CCL4, CXCL8, ARSA, FLT1, PRDX6, KLK6, SMOC1, MDH1, FOLR1, DDC, PGF, IL18, PDGFRB, CSF2, NEFL, IL33, TARDBP, CCL26, APOE, IL17A, SLIT2, NPTX1, IL6, SNAP25, IL2, IL7, IL16, ANXA5, REST, GDF15, CCL13, IL1B, GDNF, CD63, IL4, NPTXR, BACE1, CCL22, VSNL1, IGFBP7, SFRP1, IL9, KDR, MAPT, TREM1, CHIT1, IGF1R, IL6R, VCAM1, GDI1, SFTPD, TAFA5, CXCL10, IL15, NEFH, MSLN, PDLIM5, PSEN1, YWHAG, ICAM1, CST3, CCL11, IL10, S100B, CRH, SNCB, CXCL1, VEGFD, BASP1, UCHL1, CALB2, CCL2, SNCA, RUVBL2, CX3CL1, PARK7, FGF2, YWHAZ, ENO2, CHI3L1, SOD1, NPTX2, HTT, CRP

Column: 41380_2026_3708_MOESM1_ESM.docx-2-Unnamed_0
Genes (106): CXCL1, IL13, VSNL1, IL18, CNTN2, CD63, VEGFD, NRGN, CXCL8, IL6R, CX3CL1, PRDX6, CALB2, NEFH, KDR, ANXA5, GOT1, PDGFRB, IL33, APOE, NPTXR, CCL11, PDLIM5, IL7, TREM1, CCL2, FOLR1, TNF, YWHAZ, IL1B, MDH1, IL9, CHIT1, SMOC1, KLK6, GDI1, REST, HTT, NPTX1, CSF2, DDC, ARSA, MAPT, PARK7, AGRN, SNCB, SFRP1, NEFL, ENO2, RUVBL2, IL6, IL4, PTN, TEK, NPTX2, TREM2, ACHE, FLT1, IL15, CRH, CCL13, SNCA, FABP3, VGF, CXCL10, PGF, IL17A, NPY, PSEN1, IFNG, IL16, VCAM1, VEGFA, CHI3L1, UBB, CCL3, SFTPD, CCL26, CST3, IGF1R, SOD1, BACE1, CCL22, TAFA5, NGF, BASP1, CRP, SNAP25, SLIT2, UCHL1, TARDBP, IL5, MSLN, IL10, IGFBP7, S100B, GDF15, FGF2, GDNF, TIMP3, CCL4, SQSTM1, ICAM1, YWHAG, GFAP, IL2

Column: 41380_2026_3708_MOESM1_ESM.docx-3-Unnamed_0
Genes (115): CD40LG, TAFA5, IL7, IL5, CCL2, IL33, IL6R, IL15, TREM2, YWHAG, VEGFD, YWHAZ, PGF, SNCA, HBA1, GDF15, TREM1, MME, SFRP1, IL17A, VEGFA, ICAM1, SNAP25, ENO2, PDLIM5, CCL26, NPTXR, GOT1, AGRN, BASP1, IGFBP7, CCL17, TNF, HTT, IL2, MSLN, PARK7, IL18, CXCL10, IFNG, IL6, CST3, CNTN2, TIMP3, SAA1, SOD1, S100B, CHI3L1, UCHL1, ACHE, NEFH, SQSTM1, VGF, NEFL, FCN2, GDI1, DDC, CD63, BACE1, SMOC1, NRGN, NPTX2, VCAM1, CCL22, FOLR1, IL13, PSEN1, ARSA, NPTX1, GFAP, CXCL8, S100A12, FLT1, SNCB, TARDBP, MDH1, PDGFRB, GDNF, CCL3, IL10, CHIT1, KLK6, UBB, IL1B, KDR, CRP, CCL11, IGF1R, IL16, FGF2, PGK1, NGF, FABP3, CCL13, SLIT2, CRH, NPY, TEK, REST, VSNL1, CSF2, CXCL1, MAPT, POSTN, ANXA5, BDNF, APOE, PRDX6, CCL4, IL4, IL9, CX3CL1, SFTPD, RUVBL2, CALB2
